Gene lists read by software from the paper's tables and supplementary files (Rummagene). Names were converted to human gene symbols, whatever the organism studied; row order is not kept.

Genes (2063): AARS1, AASDHPPT, AASS, ABCB7, ABCE1, ABCF1, ABCF2, ABHD10, ABRAXAS1, ACAA2, ACAD9, ACADM, ACADSB, ACAT1, ACAT2, ACIN1, ACLY, ACO2, ACOT7, ACOT9, ACP1, ACSF2, ACSL1, ACSL3, ACSL4, ACSS2, ACTA1, ACTC1, ACTG1, ACTL6A, ACTN1, ACTN4, ACTR1A, ACTR3, ADAM9, ADAR, ADCY8, ADH5, ADNP, ADPRS, ADRM1, ADSS2, AFG2A, AFG3L2, AGL, AGPAT5, AGPS, AHCY, AHCYL1, AHSA1, AIDA, AIFM1, AIMP1, AK1, AK2, AK3, AKAP12, AKAP13, AKAP9, AKR1A1, AKR1B1, AKT1, AKT2, ALB, ALCAM, ALDH18A1, ALDH1B1, ALDH1L2, ALDH2, ALDH3A2, ALDH6A1, ALDH7A1, ALDOA, ALDOC, ALG5, ALYREF, AMPD2, ANK2, ANK3, ANKMY2, ANKRD17, ANKRD28, ANKZF1, ANP32A, ANP32B, ANXA11, ANXA6, AP1AR, AP2B1, AP2S1, AP3D1, AP3M1, APAF1, APC, APEX1, API5, APOO, APOOL, APPL1, AQR, ARCN1, ARFGAP1, ARFGEF1, ARFIP2, ARGLU1, ARHGAP12, ARHGAP17, ARHGAP35, ARHGAP5, ARHGDIA, ARHGEF1, ARHGEF40, ARID1A, ARIH1, ARL2, ARL8A, ARL8B, ARPC1A, ARPC1B, ARPC3, ARPC4, ARPC5, ARPC5L, ARPP19, ARRB1, ARVCF, ASCC2, ASCC3, ASH2L, ASMTL, ASNS, ASS1, ATAD2B, ATAD3A, ATIC, ATL2, ATOX1, ATP11C, ATP13A1, ATP1A1, ATP1A3, ATP1B1, ATP2A1, ATP2A2, ATP2B1, ATP5F1A, ATP5F1B, ATP5F1C, ATP5F1E, ATP5PB, ATP5PD, ATP5PF, ATP5PO, ATP6V1A, ATP6V1B2, ATP6V1C1, ATP6V1E1, ATP6V1F, ATP6V1G1, ATPAF1, ATRN, ATRX, ATXN2, AURKB, AVEN, BAG1, BAG5, BAIAP2, BANF1, BASP1, BAZ1A, BAZ1B, BCAP31, BCKDHA, BCL10, BCL7A, BCLAF1, BDH2, BECN1, BHLHA9, BICD1, BIN1, BLMH, BLOC1S5, BMS1, BOP1, BPGM, BPHL, BRAP, BRCA2, BRD2, BRD3, BRIX1, BRK1, BRSK1, BSG, BTAF1, BTF3, BTF3L4, BUB1B, BUB3, BUD31, C1D, C1QBP, C1orf52, C5orf24, C9orf78, CAB39, CACTIN, CACYBP, CADM1, CALCOCO1, CALD1, CALM1, CALML3, CALR, CALU, CAMK2D, CAMK2G, CAMKV, CAMSAP1, CAND1, CANX, CAP1, CAPRIN1, CAPZA1, CAPZA2, CAPZB, CARHSP1, CARM1, CARMIL1, CARS1, CASK, CASP3, CAST, CAT, CBL, CBR1, CBR4, CBS, CBX1, CBX2, CBX3, CBX5, CCAR1, CCAR2, CCDC124, CCDC186, CCDC25, CCDC43, CCDC50, CCDC51, CCDC6, CCDC71, CCDC86, CCDC88A, CCDC93, CCM2, CCNG2, CCNK, CCT2, CCT3, CCT4, CCT5, CCT6A, CCT7, CCT8, CD2AP, CDC37, CDC40, CDC42, CDC5L, CDK1, CDK11B, CDK19, CDKN1B, CDV3, CEBPZ, CENPE, CENPF, CENPV, CEP170, CERS6, CETN2, CFDP1, CFL1, CFL2, CGGBP1, CHAF1B, CHCHD3, CHCHD4, CHD1, CHD2, CHD4, CHD7, CHD8, CHGA, CHLSN, CHMP2A, CHMP3, CHORDC1, CHP1, CIAPIN1, CIBAR1, CISD1, CISD2, CKAP2, CKAP4, CKAP5, CKB, CKM, CKMT1A, CLASP1, CLGN, CLIC1, CLIC4, CLIP1, CLIP2, CLNS1A, CLPB, CLPX, CLTB, CLTC, CLUH, CLYBL, CMPK1, CMSS1, CMTR1, CNBP, CNDP2, CNN3, CNOT2, CNOT9, CNP, CNPY2, CNRIP1, CNTFR, COA4, COA6, COA7, COL2A1, COLGALT1, COPA, COPB1, COPB2, COPE, COPG1, COPS2, COPS3, COPS5, COPS6, COPS7B, COPZ1, CORO1C, CORO2B, COTL1, COX4I1, COX5A, COX5B, COX6C, COXFA4, CPLX1, CPNE3, CPSF6, CPSF7, CPT2, CPVL, CRACD, CREM, CRIP2, CRK, CRLF3, CRMP1, CRNKL1, CROCC, CRYZ, CS, CSDE1, CSE1L, CSK, CSNK1A1, CSNK2A1, CSNK2A2, CSTB, CSTF2T, CSTF3, CTNNA1, CTNNBL1, CTSB, CTSC, CTSD, CTTN, CUEDC2, CUL4A, CUL4B, CUL5, CWC22, CWF19L1, CYB5B, CYB5R3, CYFIP1, DAB2IP, DAP3, DARS1, DAXX, DAZAP1, DBI, DBN1, DBT, DCK, DCLK1, DCPH1, DCPS, DCTN1, DCTN2, DCUN1D5, DCX, DDAH1, DDB1, DDI2, DDX1, DDX10, DDX17, DDX19B, DDX21, DDX24, DDX27, DDX39A, DDX39B, DDX3X, DDX42, DDX46, DDX49, DDX5, DDX50, DDX52, DDX6, DEK, DENR, DERA, DES, DFFA, DGCR8, DHCR24, DHRS7, DHX29, DHX36, DHX38, DHX40, DHX9, DIAPH1, DIDO1, DIPK1B, DIS3, DIS3L2, DKC1, DLD, DLG1, DLG4, DLGAP4, DLST, DNAH3, DNAJA1, DNAJB1, DNAJB11, DNAJC11, DNAJC12, DNAJC19, DNAJC2, DNAJC3, DNAJC5, DNAJC7, DNAJC8, DNAJC9, DNM1, DNM1L, DNM2, DNMT1, DNMT3A, DNTTIP2, DOCK1, DOCK7, DPF2, DPP3, DPYSL2, DPYSL3, DPYSL4, DPYSL5, DRG1, DST, DSTN, DUT, DYNC1H1, DYNC1I1, DYNC1I2, DYNC1LI1, DYNC1LI2, DYNC2H1, DYNLL1, DYNLL2, E4F1, EBF3, EBNA1BP2, ECH1, ECHS1, ECI2, ECPAS, EDF1, EEA1, EEF1A1, EEF1A2, EEF1B2, EEF1D, EEF1G, EEF2, EEFSEC, EFTUD2, EHD1, EHD4, EHMT2, EIF1, EIF1AX, EIF2A, EIF2S1, EIF2S2, EIF2S3, EIF3A, EIF3B, EIF3C, EIF3D, EIF3E, EIF3G, EIF3H, EIF3J, EIF3L, EIF3M, EIF4A1, EIF4A2, EIF4A3, EIF4B, EIF4E2, EIF4G1, EIF4G2, EIF5, EIF5A, EIF5B, ELAVL1, ELAVL2, ELAVL3, ELL, ELMOD2, ELOA, ELOB, ELP1, ELP3, EMC1, EMC2, EMC8, EML4, ENAH, ENO1, ENO3, ENSA, ENY2, EPB41L2, EPB41L3, EPC1, EPM2AIP1, EPRS1, ERH, ERLIN2, ERP29, ESD, ESF1, ESYT1, ETF1, ETFB, ETFDH, EVL, EWSR1, EXOC1, EXOC3, EXOC5, EXOC6B, EXOSC10, EZR, FABP3, FABP5, FADS2, FAF1, FAF2, FAHD1, FAM107B, FAM162A, FAM50A, FARSB, FASN, FASTKD4, FASTKD5, FAU, FBXW9, FCN3, FDFT1, FDPS, FEN1, FGFR1OP2, FH, FHOD3, FILIP1L, FIP1L1, FKBP10, FKBP15, FKBP1A, FKBP3, FKBP4, FKBP5, FKBP7, FLNA, FLNB, FLOT2, FNBP1, FNBP1L, FRG1, FSCN1, FTH1, FTL, FTO, FTSJ3, FUBP1, FUBP3, FUS, FXR1, FYTTD1, G3BP1, G3BP2, G6PD, GAB1, GABPB1, GALNS, GALNT7, GANAB, GAP43, GAPDH, GAPVD1, GAR1, GARS1, GART, GATD3, GCC2, GCLC, GCN1, GDI1, GDI2, GET3, GFM1, GFPT1, GID8, GIGYF2, GLDC, GLG1, GLMN, GLO1, GLOD4, GLRX3, GLRX5, GLS, GLUL, GLYR1, GMPPB, GMPS, GNAI2, GNAI3, GNB1, GNB2, GNL2, GNL3, GNPDA1, GOLGA2, GOLGA3, GOLGA4, GOLGB1, GON7, GORASP2, GOT2, GPATCH1, GPD2, GPI, GPRIN1, GPRIN3, GPS1, GPX1, GPX8, GRB2, GREB1, GRPEL1, GSPT1, GSR, GSS, GSTO1, GSTP1, GTF2F1, GTF2F2, GTF2H3, GTF2I, GTF3C1, GTPBP10, GUF1, H1-10, H1-2, H1-3, H1-4, H1-5, H1-6, H2AC1, H2AC18, H2AC4, H2AX, H2BC12, H2BC26, H3-3A, H3-4, H3-7, H3C1, H3C15, H4C1, HACD3, HACL2, HADH, HADHA, HADHB, HARS1, HAT1, HAUS1, HAUS3, HAUS8, HBS1L, HDAC2, HDGF, HDGFL2, HDGFL3, HDLBP, HEATR1, HEATR3, HECW2, HERC4, HEXB, HGS, HIBADH, HINT1, HINT3, HIP1, HIRA, HIVEP1, HK1, HK2, HLA-A, HLTF, HM13, HMBOX1, HMGA1, HMGA2, HMGB1, HMGB2, HMGB3, HMGCS1, HMGN1, HMGN2, HMGN3, HMGN4, HMGN5, HMMR, HNRNPA0, HNRNPA1, HNRNPA1L2, HNRNPA2B1, HNRNPA3, HNRNPAB, HNRNPC, HNRNPCL2, HNRNPCL3, HNRNPD, HNRNPDL, HNRNPF, HNRNPH1, HNRNPH2, HNRNPH3, HNRNPK, HNRNPL, HNRNPLL, HNRNPM, HNRNPR, HNRNPU, HNRNPUL1, HNRNPUL2, HOOK3, HP1BP3, HPRT1, HRC, HSD17B10, HSD17B12, HSD17B4, HSD17B7, HSP90AA1, HSP90AB1, HSP90B1, HSPA1A, HSPA1L, HSPA2, HSPA4, HSPA4L, HSPA5, HSPA6, HSPA8, HSPA9, HSPD1, HSPE1, HSPH1, HTATSF1, HUWE1, HYAL4, HYOU1, IARS1, IDE, IDH1, IDI1, IFNA21, IGF2BP1, IGF2BP2, IGF2BP3, IK, IKBIP, ILF2, ILF3, ILKAP, IMMT, IMPA1, IMPACT, IMPDH2, INA, INPP4A, INTS10, IPO11, IPO5, IRGQ, ISCA1, ISY1, ITFG2, ITSN1, JMJD6, JPT1, JPT2, JUP, KALRN, KARS1, KDM1A, KDM3B, KHDRBS1, KHSRP, KIAA0319L, KIF15, KIF16B, KIF20B, KIF21A, KIF5A, KIF5B, KIF5C, KIN, KLC1, KLC2, KLHDC4, KMT2A, KMT2D, KNL1, KNOP1, KNSTRN, KNTC1, KPNA1, KPNA3, KPNA4, KPNB1, KRI1, KRR1, KRT1, KRT2, KTI12, KTN1, L1CAM, LAMTOR3, LAP3, LARP4, LARP7, LARS1, LASP1, LBR, LDAH, LDHA, LDHB, LEO1, LETM1, LIG3, LIMA1, LIMD2, LIN28B, LMAN1, LMNA, LMNB1, LMNB2, LONP1, LPCAT1, LRPAP1, LRPPRC, LRRC59, LRRFIP1, LRRFIP2, LSM14A, LSM2, LTA4H, LUC7L, LUC7L2, LUZP1, LYAR, LZIC, LZTS2, MACF1, MACROH2A1, MACROH2A2, MAD1L1, MAGED2, MAGI3, MAGOH, MAK16, MANF, MAP1A, MAP1B, MAP1LC3B2, MAP2, MAP2K1, MAP2K2, MAP4, MAP6, MAP7D1, MAPRE1, MAPRE2, MAPRE3, MARCKS, MARCKSL1, MARK1, MARS1, MAT2A, MAT2B, MATR3, MAX, MAZ, MCCC2, MCM2, MCM3, MCM4, MCM5, MCM6, MCTS1, MDH1, MDH2, MDN1, MEA1, MED1, MED13, MED24, MESD, METAP2, METTL16, MFAP1, MGST1, MIA2, MIA3, MICAL3, MICALL1, MKI67, MLEC, MMS19, MMUT, MORC2, MORC3, MORF4L1, MPHOSPH10, MPST, MRM3, MRPL11, MRPL12, MRPL15, MRPL17, MRPL18, MRPL22, MRPL23, MRPL24, MRPL37, MRPL41, MRPL47, MRPL50, MRPL52, MRPL55, MRPS10, MRPS15, MRPS17, MRPS2, MRPS22, MRPS25, MRPS26, MRPS27, MRPS31, MRPS35, MRPS5, MRPS6, MRRF, MRTO4, MSH2, MSH6, MSN, MTA1, MTA2, MTAP, MTCL3, MTDH, MTHFD1L, MTHFD2, MTIF3, MTMR1, MTMR12, MTOR, MTPAP, MTPN, MTREX, MVP, MXRA7, MYBBP1A, MYDGF, MYEF2, MYH10, MYH14, MYH3, MYH9, MYL6, MYL6B, MYO18A, MYO1B, MYO5A, MYRFL, NAA10, NAA15, NACA, NAMPT, NANS, NAP1L1, NAP1L4, NAPA, NARS1, NASP, NAT10, NBAS, NCAM1, NCAPD2, NCAPD3, NCAPG, NCBP1, NCBP2, NCBP3, NCK1, NCOR1, NDC80, NDUFA10, NDUFA12, NDUFA8, NDUFA9, NDUFAB1, NDUFAF1, NDUFAF2, NDUFB10, NDUFB8, NDUFB9, NDUFC2, NDUFS2, NDUFS3, NDUFS5, NDUFS8, NDUFV1, NEDD8, NEFH, NEFL, NEFM, NEK4, NELFA, NEMF, NES, NFS1, NFYA, NHP2, NIFK, NIPBL, NIPSNAP1, NIPSNAP2, NKRF, NLE1, NLN, NME1, NME2, NMT1, NNT, NOB1, NOC3L, NOC4L, NOL10, NOL6, NOL7, NOL8, NOLC1, NOMO3, NONO, NOP2, NOP56, NOP58, NOSIP, NPEPPS, NPLOC4, NPM1, NPM2, NQO1, NRDC, NSD2, NSDHL, NSFL1C, NSRP1, NSUN2, NSUN6, NT5C3A, NT5DC1, NTMT1, NUB1, NUCB1, NUCB2, NUCKS1, NUCLEOLIN, NUDC, NUDCD2, NUDT12, NUMA1, NUP133, NUP155, NUP160, NUP188, NUP214, NUP42, NUP50, NUP58, NUP88, NUP93, NUP98, NXF1, OAT, OBSCN, OCIAD1, ODR4, OGA, OGDH, OGFR, OLA1, OMA1, OPA1, ORC2, ORC4, ORC5, OSBP, OSBPL8, OTUB1, OTUD7B, OXCT1, P4HA1, P4HB, PA2G4, PABPC1, PABPC4, PABPN1, PACSIN2, PADI2, PAF1, PAFAH1B1, PAFAH1B2, PAFAH1B3, PAICS, PAIP1, PAK1IP1, PALM2AKAP2, PARK7, PARN, PARP1, PARP4, PAWR, PBDC1, PBRM1, PBXIP1, PCBP1, PCM1, PCNA, PCNP, PCNT, PDAP1, PDCD10, PDCD11, PDCD4, PDCD5, PDCD6IP, PDCL, PDCL3, PDE4DIP, PDHA1, PDHB, PDHX, PDIA3, PDIA4, PDIA6, PDS5A, PDS5B, PEBP1, PEF1, PES1, PFDN2, PFDN4, PFDN6, PFKL, PFKM, PFN1, PFN2, PGAM1, PGAM5, PGD, PGK1, PGK2, PGM1, PGM2, PGM2L1, PGRMC1, PGRMC2, PHB1, PHB2, PHF2, PHF3, PHF6, PHGDH, PICALM, PIGS, PIH1D1, PIK3C2A, PIN1, PIN4, PIP4K2A, PITPNA, PITPNB, PKM, PLAA, PLD3, PLEC, PLEKHA5, PLEKHA6, PLPBP, PLRG1, PLXNA3, PLXNB2, PML, PMPCA, PMVK, PNISR, PNMA2, PNN, PNPO, PNPT1, POGZ, POLD2, POLDIP2, POLDIP3, POLE3, POLR1A, POLR1F, POLR1G, POLR2A, POLR2B, POLR2C, POLR2I, POLR2J, POLRMT, POP1, POR, POTEF, POTEJ, PPA1, PPA2, PPAT, PPFIA1, PPHLN1, PPIA, PPIB, PPID, PPIE, PPIF, PPIG, PPIL2, PPIL4, PPM1A, PPM1B, PPM1G, PPME1, PPP1CA, PPP1CB, PPP1R17, PPP1R8, PPP2R1A, PPP2R2A, PPP2R3A, PPP2R5D, PPP4C, PPP4R3A, PPP6C, PPP6R3, PRC1, PRDX1, PRDX2, PRDX3, PRDX4, PRDX5, PRDX6, PREB, PREP, PRIM2, PRKACA, PRKACB, PRKAR2A, PRKCA, PRKCG, PRKCSH, PRKDC, PRMT1, PRMT5, PRP4K, PRPF19, PRPF3, PRPF31, PRPF40A, PRPF6, PRPF8, PRPS1, PRPS2, PRPSAP2, PRR3, PRR36, PRRC2B, PRRC2C, PRSS1, PRXL2A, PSAP, PSAT1, PSIP1, PSMA3, PSMA4, PSMA6, PSMA7, PSMB1, PSMB2, PSMB3, PSMB4, PSMC1, PSMC2, PSMC3, PSMC4, PSMC5, PSMC6, PSMD1, PSMD10, PSMD11, PSMD12, PSMD13, PSMD14, PSMD2, PSMD6, PSMD7, PSMD9, PSME1, PSME2, PTBP1, PTGES3, PTMA, PTMS, PTP4A1, PTP4A2, PTPA, PTPN11, PTPRJ, PTRH2, PUF60, PUM1, PUM3, PUS1, PUS7, PWP2, PWWP2A, PYCR1, PYCR2, PYGB, PYGL, PYGM, PYM1, QKI, RAB14, RAB1A, RAB21, RAB5C, RAB7A, RABEP1, RABGAP1, RABGGTB, RABL6, RACK1, RAD21, RAD23A, RAD23B, RAD50, RAD54L2, RAE1, RAI14, RALA, RALB, RALBP1, RALGAPB, RALY, RAMACL, RAN, RANBP1, RANBP2, RANBP9, RANGAP1, RAP1B, RARS1, RB1, RB1CC1, RBBP4, RBBP7, RBBP9, RBFOX2, RBM10, RBM12, RBM14, RBM15B, RBM17, RBM19, RBM22, RBM25, RBM26, RBM28, RBM34, RBM4, RBM6, RBMX, RBMXL1, RCC1, RCC2, RCN1, RCN2, RCN3, RCOR3, RDX, RECQL, REPIN1, RFC1, RFC4, RFX7, RHOA, RIF1, RIOK1, RIOX2, RMDN1, RNF13, RNF2, RNF20, RNF40, RNH1, RNMT, RNPC3, RNPEP, RNPS1, RO60, ROCK1, ROCK2, RPA1, RPA3, RPAP3, RPF2, RPL10, RPL10A, RPL11, RPL12, RPL13, RPL13A, RPL14, RPL15, RPL17, RPL18, RPL18A, RPL19, RPL21, RPL23, RPL23A, RPL24, RPL26, RPL27, RPL27A, RPL28, RPL29, RPL3, RPL30, RPL31, RPL32, RPL34, RPL35, RPL35A, RPL36, RPL36A, RPL36AL, RPL37, RPL37A, RPL38, RPL4, RPL5, RPL6, RPL7, RPL7A, RPL8, RPL9, RPLP0, RPLP2, RPN1, RPN2, RPP30, RPRD1A, RPRD1B, RPS10, RPS11, RPS12, RPS13, RPS14, RPS15, RPS15A, RPS16, RPS17, RPS18, RPS19, RPS20, RPS21, RPS23, RPS24, RPS25, RPS26, RPS27, RPS27A, RPS27L, RPS28, RPS3, RPS3A, RPS4X, RPS5, RPS6, RPS6KA3, RPS7, RPS8, RPS9, RPSA, RPSA2, RRBP1, RRM1, RRM2, RRP12, RRP15, RRP1B, RRP9, RRS1, RSF1, RSL1D1, RSRC2, RTCB, RTF1, RTF2, RTN1, RTN4, RTRAF, RUFY3, RUNDC3B, RUVBL1, RUVBL2, RYR2, S100A13, S100A4, S100A6, SAAL1, SACM1L, SACS, SAE1, SAFB, SAFB2, SAMM50, SAP18, SAR1A, SARM1, SARNP, SARS1, SART1, SART3, SATB1, SBDS, SBF2, SCAF11, SCARB1, SCARB2, SCCPDH, SCD, SCFD1, SCG3, SCML2, SCP2, SCRIB, SDAD1, SDF4, SDHA, SDHAF4, SDHB, SEC13, SEC22B, SEC23A, SEC23IP, SEC24C, SEC31A, SEC61A1, SEC62, SEC63, SECISBP2L, SEH1L, SELENOH, SEPHS1, SEPTIN11, SEPTIN2, SEPTIN3, SEPTIN6, SEPTIN7, SEPTIN9, SERBP1, SERF2, SERPINH1, SET, SETD2, SETSIP, SETX, SEZ6, SF3A1, SF3A2, SF3A3, SF3B1, SF3B2, SF3B3, SF3B4, SFPQ, SFXN1, SGTA, SH3BGRL, SH3BGRL3, SH3GL1, SH3GL2, SH3GLB1, SHF, SHMT2, SHTN1, SINHCAF, SIPA1L3, SKIC2, SKIC3, SKP1, SLC16A1, SLC25A3, SLC25A4, SLC25A5, SLC25A6, SLC39A10, SLC3A2, SLC4A1AP, SLK, SLTM, SLX9, SMAD5, SMARCA1, SMARCA4, SMARCA5, SMARCB1, SMARCC1, SMARCC2, SMARCD1, SMARCE1, SMC1A, SMC2, SMC3, SMC4, SMC6, SMCHD1, SMNDC1, SMS, SMYD3, SNAP29, SNCG, SND1, SNRNP200, SNRNP40, SNRPA1, SNRPB, SNRPC, SNRPD2, SNRPD3, SNRPE, SNRPF, SNU13, SNW1, SNX1, SNX2, SNX5, SNX6, SNX9, SOAT1, SOD1, SOD2, SORD, SOS1, SOX4, SP100, SP4, SPAG9, SPC25, SPEN, SPTAN1, SPTBN1, SPTBN2, SRFBP1, SRGAP3, SRM, SRP14, SRP19, SRP54, SRP68, SRP72, SRP9, SRPK1, SRPRA, SRRM1, SRRM2, SRRT, SRSF1, SRSF10, SRSF11, SRSF2, SRSF3, SRSF4, SRSF5, SRSF6, SRSF7, SRSF9, SSB, SSBP1, SSBP3, SSRP1, ST13, STAM2, STAU1, STIP1, STK25, STK26, STK38L, STK4, STMN1, STOML2, STRAP, STRBP, STRN, STX1A, STXBP1, STXBP3, SUB1, SUCLA2, SUCLG1, SUCLG2, SUGP1, SUGP2, SUGT1, SUMF2, SUMO2, SUMO4, SUPT16H, SUPT5H, SUPT6H, SUPV3L1, SUSD2, SV2A, SVBP, SVIL, SYAP1, SYMPK, SYNCRIP, SYNE2, SYNRG, SYT1, SZRD1, TACC2, TAF15, TAGLN3, TALDO1, TARDBP, TARS1, TARS2, TBC1D13, TBC1D15, TBCA, TBCB, TBCE, TBK1, TBL2, TCEA1, TCERG1, TCF25, TCF3, TCOF1, TCP1, TCP11L1, TDRD5, TECR, TERF2IP, TF, TFAM, TFIP11, TGOLN2, THADA, THAP12, THOC2, THRAP3, THYN1, TIMM44, TIMM9, TIMMDC1, TKFC, TKT, TKTL1, TLK2, TLN1, TM9SF3, TMED10, TMEM184C, TMEM192, TMPO, TMSB10, TMSB15A, TMSB4X, TMX1, TMX2, TNPO1, TOE1, TOMM20, TOMM34, TOMM40, TOMM70, TOP1, TOP2A, TOP2B, TOR1AIP1, TP53BP1, TP53BP2, TPD52L2, TPI1, TPM1, TPM2, TPM3, TPM4, TPP2, TPPP3, TPR, TPT1, TPX2, TRAF2, TRANK1, TRAP1, TRAPPC10, TRIM2, TRIM25, TRIM26, TRIM28, TRIM36, TRIM72, TRIR, TRMT10C, TRRAP, TRUB1, TSFM, TSN, TSR1, TTC1, TTI2, TTN, TUBA1C, TUBA3E, TUBA4A, TUBA8, TUBB, TUBB1, TUBB2B, TUBB3, TUBB4A, TUBB4B, TUBB6, TUBB8, TUFM, TWF2, TXLNA, TXN, TXN2, TXNDC12, TXNDC17, TXNDC5, TXNL1, TXNRD1, TYMS, U2AF1, U2AF2, U2SURP, UAP1, UBA1, UBA2, UBA6, UBAC1, UBAP1, UBAP2, UBE2I, UBE2K, UBE2L3, UBE2L6, UBE2M, UBE2N, UBE2O, UBE2T, UBE3C, UBFD1, UBQLN1, UBQLN4, UBR4, UBR7, UBTF, UCHL1, UGDH, UGGT1, UGP2, UHRF1, UHRF2, ULK1, UMPS, UNC45A, UPF1, UQCRB, UQCRC1, UQCRC2, URB1, UROD, USO1, USP14, USP22, USP24, USP35, USP48, USP5, USP7, USP8, UTP11, UTP15, UTP20, UTP23, UTP6, VAPA, VARS1, VASP, VAT1, VBP1, VCL, VCP, VDAC1, VDAC2, VDAC3, VIM, VIRMA, VPS11, VPS28, VPS33A, VPS35, VPS36, VPS4A, VRK1, VWA8, WARS1, WASHC2A, WBP11, WBP4, WDFY1, WDFY3, WDHD1, WDR1, WDR12, WDR26, WDR36, WDR4, WDR43, WDR44, WDR46, WDR83, WDR91, WFS1, WTAP, XKR7, XPA, XPC, XPNPEP1, XPO1, XPO5, XRCC5, XRCC6, XRN2, YARS1, YARS2, YBX1, YBX2, YBX3, YES1, YIPF1, YKT6, YLPM1, YWHAB, YWHAE, YWHAG, YWHAH, YWHAQ, YWHAZ, ZC3H11A, ZC3H15, ZC3H18, ZC3H8, ZCCHC17, ZEB1, ZFC3H1, ZFP91, ZFR, ZHX3, ZMYM4, ZMYND8, ZNF146, ZNF207, ZNF629, ZNF638, ZNF652, ZNF664, ZNF830
Column: mmc2.xlsx-MSFragger_KmePSMs-gene

Paper: PMC13769014
